Paper: PMC13681322 (part 1 of 2)
Source: Rummagene, which extracts columns of genes from supplementary tables. Genes are given as human symbols even where the study used another organism, and not in the table's order.

Column: mmc2.xlsx-Sheet1-Unnamed_1
Genes (90): ARR3, BEST1, C1QL1, CALB1, CLU, CRABP2, CRX, CRYM, DCT, DRD2, EBF1, EBF3, ELAVL2, ELAVL4, ESRRB, FAM135A, GAD1, GAD2, GADD45G, GAP43, GNAT1, GNAT2, GNGT2, GRK7, GRM6, GUCA1B, GUCA1C, ISL1, LHX1, LHX4, LHX9, LNP1, MEGF11, MEIS2, MYC, NEFL, NEFM, NEUROD1, NFIA, NHLH2, NR2E3, NRL, NRXN1, ONECUT1, ONECUT2, ONECUT3, OPN1LW, OPN1SW, OTX2, PCDH9, PCP2, PCP4, PDE6A, PDE6C, PDE6H, POU4F1, POU4F2, POU6F2, PRDM1, PRDM8, PRKCA, PROM1, PROX1, PRPH2, RAX2, RBPMS, RCVRN, REEP6, RGS10, RHO, RLBP1, RPE65, RXRG, SAG, SLC18A3, SLC1A3, SLC32A1, SLC6A9, SLN, SOX2, SYNPR, TFAP2A, TFAP2B, TFAP2C, THRB, TIMP3, TRPM1, VAT1L, VSX1, VSX2

Column: mmc3.xlsx-Sheet1-Table_S2_ATF6-targeted_genes_sorted_by_cell_type
Genes (74): ALG12, ARF4, ARFGAP3, ATP2A2, CALR, CDK2AP2, CNNM2, CREB3, CRELD2, DAPP1, DDOST, DERL1, DERL3, DNAJB11, DNAJB9, DNAJC10, EDEM1, EIF2AK3, ERO1B, ERP29, ERP44, EXOG, FKBP14, FKBP2, FKBP7, GCC1, GMDS, GOLGA3, GOLGB1, HERPUD1, HMOX1, HSP90B1, HSPA5, HYOU1, IBTK, KDELR3, MANF, MIS12, MVD, NANS, NUCB2, PDIA3, PDIA4, PDIA6, PDXK, PER1, PIGA, PPIB, RABAC1, RABEPK, RBM10, RCN3, RPN1, RRBP1, SDF2L1, SEC11C, SEC24D, SEC31A, SEC63, SLC26A6, SLC2A6, SLC39A14, SMARCB1, SSR3, STOX2, SURF4, SYVN1, TMEM50B, TXNDC11, UGDH, USO1, WFS1, YIF1A, ZMYND19

Column: mmc3.xlsx-Sheet1-Unnamed_1
Genes (36): ARF4, ARFGAP3, ATP2A2, CALR, CNNM2, DDOST, DERL1, DNAJC10, EIF2AK3, ERO1B, ERP29, ERP44, EXOG, FKBP14, GMDS, GOLGA3, GOLGB1, HERPUD1, HSP90B1, IBTK, MIS12, NANS, NUCB2, PDIA3, PDIA6, PDXK, RABEPK, RBM10, RPN1, SEC31A, SEC63, SMARCB1, SURF4, TMEM50B, TXNDC11, USO1

Column: mmc3.xlsx-Sheet1-Unnamed_4
Genes (47): ALG12, ARF4, ARFGAP3, ATP2A2, CALR, CNNM2, DDOST, DERL1, DNAJC10, EIF2AK3, ERO1B, ERP29, ERP44, EXOG, FKBP14, GMDS, GOLGA3, GOLGB1, HERPUD1, HSP90B1, HSPA5, IBTK, MIS12, MVD, NANS, NUCB2, PDIA3, PDIA6, PDXK, PER1, PPIB, RABEPK, RBM10, RPN1, RRBP1, SEC11C, SEC24D, SEC31A, SEC63, SLC39A14, SMARCB1, STOX2, SURF4, TMEM50B, TXNDC11, UGDH, USO1

Column: mmc3.xlsx-Sheet1-Unnamed_7
Genes (30): ARF4, ARFGAP3, ATP2A2, CNNM2, DNAJC10, EIF2AK3, ERO1B, ERP44, EXOG, GMDS, GOLGA3, GOLGB1, HERPUD1, HSP90B1, IBTK, MIS12, NUCB2, PDIA3, PDIA6, PDXK, RABEPK, RBM10, SEC31A, SEC63, SMARCB1, STOX2, SURF4, TMEM50B, TXNDC11, USO1

Column: mmc3.xlsx-Sheet1-Unnamed_10
Genes (39): ARF4, ARFGAP3, ATP2A2, CALR, CNNM2, DDOST, DNAJC10, EIF2AK3, ERO1B, ERP29, ERP44, EXOG, FKBP14, GMDS, GOLGA3, GOLGB1, HERPUD1, HSP90B1, IBTK, MIS12, MVD, NUCB2, PDIA3, PDIA6, PDXK, PPIB, RABEPK, RBM10, RPN1, SEC31A, SEC63, SMARCB1, SSR3, STOX2, SURF4, TMEM50B, TXNDC11, UGDH, USO1

Column: mmc3.xlsx-Sheet1-Unnamed_13
Genes (45): ARF4, ARFGAP3, ATP2A2, CALR, CNNM2, DDOST, DERL1, DNAJB11, DNAJC10, EDEM1, EIF2AK3, ERO1B, ERP29, ERP44, EXOG, FKBP14, GMDS, GOLGA3, GOLGB1, HERPUD1, HSP90B1, HSPA5, IBTK, MIS12, MVD, NANS, NUCB2, PDIA3, PDIA6, PDXK, PER1, PPIB, RABEPK, RBM10, RPN1, RRBP1, SEC31A, SEC63, SMARCB1, STOX2, SURF4, TMEM50B, TXNDC11, UGDH, USO1

Column: mmc3.xlsx-Sheet1-Unnamed_16
Genes (45): ARF4, ARFGAP3, ATP2A2, CALR, CNNM2, DDOST, DERL1, DNAJB11, DNAJC10, EIF2AK3, ERO1B, ERP29, ERP44, EXOG, FKBP14, GMDS, GOLGA3, GOLGB1, HERPUD1, HSP90B1, HSPA5, IBTK, KDELR3, MIS12, NUCB2, PDIA3, PDIA6, PDXK, PER1, PPIB, RABEPK, RBM10, RPN1, RRBP1, SEC24D, SEC31A, SEC63, SMARCB1, SSR3, STOX2, SURF4, TMEM50B, TXNDC11, UGDH, USO1

Column: mmc3.xlsx-Sheet1-Unnamed_19
Genes (52): ARF4, ARFGAP3, ATP2A2, CALR, CNNM2, DDOST, DERL1, DNAJB11, DNAJC10, EDEM1, EIF2AK3, ERO1B, ERP29, ERP44, EXOG, FKBP14, GMDS, GOLGA3, GOLGB1, HERPUD1, HMOX1, HSP90B1, HSPA5, IBTK, KDELR3, MANF, MIS12, MVD, NANS, NUCB2, PDIA3, PDIA6, PDXK, PER1, PPIB, RABEPK, RBM10, RPE, RPN1, RRBP1, SEC24D, SEC31A, SEC63, SLC39A14, SMARCB1, SSR3, STOX2, SURF4, TMEM50B, TXNDC11, UGDH, USO1

Column: mmc4.xlsx-Sheet1-Table_S3_UPR-targeted_genes_sorted_by_cell_type
Genes (117): AARS1, ALG12, ARF4, ARFGAP3, ASNS, ATF3, ATF4, ATP2A2, CALR, CARS1, CBX4, CDK2AP2, CEBPB, CEBPG, CNNM2, CREB3, CRELD2, DAPP1, DDIT3, DDIT4, DDOST, DERL1, DERL3, DNAJB11, DNAJB9, DNAJC10, DNAJC3, EDEM1, EIF2AK3, EIF4EBP1, ERO1B, ERP29, ERP44, EXOG, FICD, FKBP14, FKBP2, FKBP7, GADD45A, GCC1, GMDS, GOLGA3, GOLGB1, HERPUD1, HMOX1, HSP90B1, HSPA13, HSPA5, HYOU1, IBTK, KDELR3, LMAN1, LMO4, MANF, MBNL2, MIS12, MVD, MYC, NANS, NARS1, NDRG1, NFIL3, NFKB2, NUCB2, NUPR1, OSTC, PAWR, PDIA3, PDIA4, PDIA6, PDXK, PER1, PIGA, PPIB, PPP1R15A, PRDM1, RABAC1, RABEPK, RBM10, RCN3, RELB, RPN1, RRBP1, SDF2L1, SEC11C, SEC23B, SEC24D, SEC31A, SEC61A1, SEC63, SHMT2, SLC1A4, SLC26A6, SLC2A6, SLC39A14, SLC3A2, SMARCB1, SNAI2, SSR1, SSR3, STOX2, STT3A, SURF4, SYVN1, TMEM50B, TRIB3, TXNDC11, UFM1, UGDH, USO1, VEGFA, WARS1, WFS1, XBP1, YARS2, YIF1A, ZMYND19

Column: mmc4.xlsx-Sheet1-Unnamed_1
Genes (56): AARS1, ARF4, ARFGAP3, ATF4, ATP2A2, CALR, CARS1, CNNM2, DDIT3, DDIT4, DDOST, DERL1, DNAJC10, DNAJC3, EIF2AK3, ERO1B, ERP29, ERP44, EXOG, FKBP14, GADD45A, GMDS, GOLGA3, GOLGB1, HERPUD1, HSP90B1, IBTK, LMAN1, MBNL2, MIS12, NANS, NARS1, NDRG1, NUCB2, PDIA3, PDIA6, PDXK, PRDM1, RABEPK, RBM10, RPN1, SEC23B, SEC31A, SEC63, SLC1A4, SLC3A2, SMARCB1, SSR1, SURF4, TMEM50B, TXNDC11, UFM1, USO1, VEGFA, WARS1, YARS2

Column: mmc4.xlsx-Sheet1-Unnamed_4
Genes (75): AARS1, ALG12, ARF4, ARFGAP3, ATF4, ATP2A2, CALR, CARS1, CBX4, CEBPG, CNNM2, DDIT3, DDIT4, DDOST, DERL1, DNAJC10, DNAJC3, EIF2AK3, ERO1B, ERP29, ERP44, EXOG, FKBP14, GADD45A, GMDS, GOLGA3, GOLGB1, HERPUD1, HSP90B1, HSPA5, IBTK, LMAN1, LMO4, MBNL2, MIS12, MVD, NANS, NARS1, NDRG1, NUCB2, OSTC, PDIA3, PDIA6, PDXK, PER1, PPIB, PRDM1, RABEPK, RBM10, RPN1, RRBP1, SEC11C, SEC23B, SEC24D, SEC31A, SEC61A1, SEC63, SLC1A4, SLC39A14, SLC3A2, SMARCB1, SSR1, STOX2, STT3A, SURF4, TMEM50B, TRIB3, TXNDC11, UFM1, UGDH, USO1, VEGFA, WARS1, XBP1, YARS2

Column: mmc4.xlsx-Sheet1-Unnamed_7
Genes (44): AARS1, ARF4, ARFGAP3, ATP2A2, CNNM2, DNAJC10, DNAJC3, EIF2AK3, ERO1B, ERP44, EXOG, GADD45A, GMDS, GOLGA3, GOLGB1, HERPUD1, HSP90B1, IBTK, LMAN1, MBNL2, MIS12, NDRG1, NUCB2, PAWR, PDIA3, PDIA6, PDXK, PRDM1, RABEPK, RBM10, SEC23B, SEC31A, SEC63, SLC3A2, SMARCB1, SSR1, STOX2, SURF4, TMEM50B, TXNDC11, UFM1, USO1, VEGFA, YARS2

Column: mmc4.xlsx-Sheet1-Unnamed_10
Genes (59): AARS1, ARF4, ARFGAP3, ATP2A2, CALR, CARS1, CEBPG, CNNM2, DDIT4, DDOST, DNAJC10, DNAJC3, EIF2AK3, ERO1B, ERP29, ERP44, EXOG, FKBP14, GADD45A, GMDS, GOLGA3, GOLGB1, HERPUD1, HSP90B1, IBTK, LMAN1, LMO4, MBNL2, MIS12, MVD, NARS1, NUCB2, PAWR, PDIA3, PDIA6, PDXK, PPIB, RABEPK, RBM10, RPN1, SEC23B, SEC31A, SEC61A1, SEC63, SLC1A4, SLC3A2, SMARCB1, SSR1, SSR3, STOX2, STT3A, SURF4, TMEM50B, TXNDC11, UFM1, UGDH, USO1, VEGFA, YARS2

Column: mmc4.xlsx-Sheet1-Unnamed_13
Genes (67): AARS1, ARF4, ARFGAP3, ATP2A2, CALR, CARS1, CBX4, CNNM2, DDIT3, DDIT4, DDOST, DERL1, DNAJB11, DNAJC10, DNAJC3, EDEM1, EIF2AK3, ERO1B, ERP29, ERP44, EXOG, FKBP14, GMDS, GOLGA3, GOLGB1, HERPUD1, HSP90B1, HSPA5, IBTK, LMAN1, LMO4, MBNL2, MIS12, MVD, NANS, NARS1, NFIL3, NUCB2, OSTC, PDIA3, PDIA6, PDXK, PER1, PPIB, RABEPK, RBM10, RPN1, RRBP1, SEC23B, SEC31A, SEC63, SLC1A4, SLC3A2, SMARCB1, SSR1, STOX2, STT3A, SURF4, TMEM50B, TXNDC11, UFM1, UGDH, USO1, VEGFA, WARS1, XBP1, YARS2

Column: mmc4.xlsx-Sheet1-Unnamed_16
Genes (73): AARS1, ARF4, ARFGAP3, ATF4, ATP2A2, CALR, CARS1, CEBPB, CEBPG, CNNM2, DDIT3, DDIT4, DDOST, DERL1, DNAJB11, DNAJC10, DNAJC3, EIF2AK3, ERO1B, ERP29, ERP44, EXOG, FKBP14, GADD45A, GMDS, GOLGA3, GOLGB1, HERPUD1, HSP90B1, HSPA5, IBTK, KDELR3, LMAN1, LMO4, MBNL2, MIS12, NARS1, NFIL3, NUCB2, OSTC, PAWR, PDIA3, PDIA6, PDXK, PER1, PPIB, RABEPK, RBM10, RELB, RPN1, RRBP1, SEC23B, SEC24D, SEC31A, SEC61A1, SEC63, SLC1A4, SLC3A2, SMARCB1, SSR1, SSR3, STOX2, STT3A, SURF4, TMEM50B, TXNDC11, UFM1, UGDH, USO1, VEGFA, WARS1, XBP1, YARS2

Column: mmc4.xlsx-Sheet1-Unnamed_19
Genes (82): AARS1, ARF4, ARFGAP3, ATF4, ATP2A2, CALR, CARS1, CEBPB, CNNM2, DDIT3, DDIT4, DDOST, DERL1, DNAJB11, DNAJC10, DNAJC3, EDEM1, EIF2AK3, ERO1B, ERP29, ERP44, EXOG, FKBP14, GADD45A, GMDS, GOLGA3, GOLGB1, HERPUD1, HMOX1, HSP90B1, HSPA5, IBTK, KDELR3, LMAN1, LMO4, MANF, MBNL2, MIS12, MVD, NANS, NARS1, NDRG1, NFIL3, NUCB2, NUPR1, OSTC, PAWR, PDIA3, PDIA6, PDXK, PER1, PPIB, PPP1R15A, RABEPK, RBM10, RELB, RPE, RPN1, RRBP1, SEC23B, SEC24D, SEC31A, SEC61A1, SEC63, SLC1A4, SLC39A14, SLC3A2, SMARCB1, SSR1, SSR3, STOX2, STT3A, SURF4, TMEM50B, TXNDC11, UFM1, UGDH, USO1, VEGFA, WARS1, XBP1, YARS2

Column: mmc5.xlsx-Sheet1-Table_S4_ER-associated_degradation_ERAD_pathway_GO_0036503_genes_sorted_by_cell_type
Genes (97): AFG2B, AMFR, ANKZF1, ATF6, AUP1, BAG6, BRSK2, CALR, CALR3, CANX, CCDC47, CLGN, DERL1, DERL2, DERL3, DNAJB12, DNAJB2, DNAJB9, DNAJC10, ECPAS, EDEM1, EDEM2, EDEM3, ERLEC1, ERLIN1, ERLIN2, FAF1, FAF2, FAM8A1, FBXO17, FBXO2, FBXO27, FBXO44, FBXO6, FOXRED2, GET4, HERPUD1, HM13, HSP90B1, HSPA5, JKAMP, MAN1A1, MAN1A2, MAN1B1, MAN1C1, MARCHF6, NCCRP1, NPLOC4, OS9, PRKN, PSMC6, RCN3, RHBDD1, RHBDD2, RNF103, RNF121, RNF139, RNF145, RNF175, RNF185, RNF5, SDF2L1, SEC61B, SEL1L, SEL1L2, SELENOS, SGTA, STT3B, STUB1, SYVN1, TMEM129, TMEM67, TMUB1, TMUB2, TOR1A, TRIM13, TRIM25, UBE2G2, UBE2J1, UBE2J2, UBE4A, UBE4B, UBQLN1, UBQLN2, UBXN10, UBXN4, UBXN6, UBXN8, UFD1, UGGT1, UGGT2, UMOD, USP19, VCP, WFS1, XBP1, YOD1

Column: mmc5.xlsx-Sheet1-Unnamed_1
Genes (46): AMFR, ATF6, BAG6, CALR, CANX, CCDC47, DERL1, DERL2, DNAJC10, ECPAS, EDEM3, ERLEC1, ERLIN1, FAF1, FAF2, FBXO17, HERPUD1, HM13, HSP90B1, JKAMP, MAN1A2, MARCHF6, NPLOC4, OS9, PRKN, PSMC6, RHBDD1, RNF103, RNF121, RNF145, RNF185, SEC61B, SEL1L, STT3B, TMEM67, TRIM13, TRIM25, UBE2G2, UBE2J1, UBE4A, UBE4B, UBQLN1, UBXN4, UGGT1, UGGT2, VCP

Column: mmc5.xlsx-Sheet1-Unnamed_4
Genes (63): AMFR, ANKZF1, ATF6, BAG6, BRSK2, CALR, CANX, CCDC47, DERL1, DERL2, DNAJB12, DNAJB2, DNAJC10, ECPAS, EDEM2, EDEM3, ERLEC1, ERLIN1, FAF1, FAF2, FAM8A1, FBXO17, FBXO44, HERPUD1, HM13, HSP90B1, HSPA5, JKAMP, MAN1A2, MAN1C1, MARCHF6, NPLOC4, OS9, PRKN, PSMC6, RHBDD1, RHBDD2, RNF103, RNF121, RNF139, RNF145, RNF185, SEC61B, SEL1L, SELENOS, SGTA, STT3B, TMEM67, TRIM13, TRIM25, UBE2G2, UBE2J1, UBE2J2, UBE4A, UBE4B, UBQLN1, UBQLN2, UBXN4, UFD1, UGGT1, UGGT2, VCP, XBP1

Column: mmc5.xlsx-Sheet1-Unnamed_7
Genes (40): AMFR, ATF6, BRSK2, CANX, CCDC47, DNAJC10, ECPAS, EDEM3, ERLEC1, FAF1, FAF2, HERPUD1, HM13, HSP90B1, JKAMP, MAN1A1, MAN1A2, MARCHF6, NPLOC4, OS9, PRKN, PSMC6, RHBDD1, RNF103, RNF121, RNF145, RNF185, SEL1L, STT3B, TMEM67, TRIM13, TRIM25, UBE2G2, UBE2J1, UBE4B, UBQLN1, UBXN4, UGGT1, UGGT2, VCP

Column: mmc5.xlsx-Sheet1-Unnamed_10
Genes (55): AMFR, ANKZF1, ATF6, BRSK2, CALR, CANX, CCDC47, CLGN, DERL2, DNAJB12, DNAJB2, DNAJC10, ECPAS, EDEM3, ERLEC1, FAF1, FAF2, FBXO17, FBXO44, HERPUD1, HM13, HSP90B1, JKAMP, MAN1A1, MAN1A2, MAN1C1, MARCHF6, NPLOC4, OS9, PRKN, PSMC6, RHBDD1, RNF103, RNF121, RNF145, RNF175, RNF185, SEC61B, SEL1L, SELENOS, STT3B, STUB1, TMEM67, TRIM13, TRIM25, UBE2G2, UBE2J1, UBE2J2, UBE4A, UBE4B, UBQLN1, UBXN4, UGGT1, UGGT2, VCP

Column: mmc5.xlsx-Sheet1-Unnamed_13
Genes (60): AMFR, ANKZF1, ATF6, BAG6, BRSK2, CALR, CANX, CCDC47, DERL1, DERL2, DNAJB2, DNAJC10, ECPAS, EDEM1, EDEM3, ERLEC1, ERLIN1, FAF1, FAF2, FBXO17, FBXO44, HERPUD1, HM13, HSP90B1, HSPA5, JKAMP, MAN1A1, MAN1A2, MARCHF6, NPLOC4, OS9, PRKN, PSMC6, RHBDD1, RNF103, RNF121, RNF139, RNF145, RNF175, RNF185, SEC61B, SEL1L, STT3B, STUB1, TMEM67, TMUB2, TRIM13, TRIM25, UBE2G2, UBE2J1, UBE2J2, UBE4A, UBE4B, UBQLN1, UBXN4, UFD1, UGGT1, UGGT2, VCP, XBP1

Column: mmc5.xlsx-Sheet1-Unnamed_16
Genes (58): AMFR, ANKZF1, ATF6, BAG6, CALR, CANX, CCDC47, CLGN, DERL1, DERL2, DNAJB12, DNAJC10, ECPAS, EDEM3, ERLEC1, FAF1, FAF2, FBXO17, FBXO44, HERPUD1, HM13, HSP90B1, HSPA5, JKAMP, MAN1A1, MAN1A2, MAN1C1, MARCHF6, NPLOC4, OS9, PRKN, PSMC6, RHBDD1, RNF103, RNF121, RNF145, RNF175, RNF185, SEC61B, SEL1L, SELENOS, STT3B, TMEM67, TMUB2, TRIM13, TRIM25, UBE2G2, UBE2J1, UBE2J2, UBE4A, UBE4B, UBQLN1, UBXN4, UFD1, UGGT1, UGGT2, VCP, XBP1

Column: mmc5.xlsx-Sheet1-Unnamed_19
Genes (70): AMFR, ANKZF1, ATF6, AUP1, BAG6, CALR, CANX, CCDC47, DERL1, DERL2, DNAJB12, DNAJC10, ECPAS, EDEM1, EDEM2, EDEM3, ERLEC1, ERLIN1, ERLIN2, FAF1, FAF2, FBXO17, FBXO2, FBXO44, HERPUD1, HM13, HSP90B1, HSPA5, JKAMP, MAN1A1, MAN1A2, MAN1C1, MARCHF6, NCCRP1, NPLOC4, OS9, PRKN, PSMC6, RHBDD1, RHBDD2, RNF103, RNF121, RNF139, RNF145, RNF185, RPE, SEC61B, SEL1L, SELENOS, SGTA, STT3B, STUB1, TMEM67, TMUB2, TRIM13, TRIM25, UBE2G2, UBE2J1, UBE2J2, UBE4A, UBE4B, UBQLN1, UBQLN2, UBXN4, UBXN8, UFD1, UGGT1, UGGT2, VCP, XBP1

Column: mmc6.xlsx-Sheet1-Table_S5_Proteasomal_protein_catabolic_process_GO_0010498_genes_sorted_by_cell_type
Genes (451): ADRM1, AFG2B, AGAP3, AKIRIN2, AKT1, AMBRA1, AMFR, AMN1, ANAPC1, ANAPC10, ANAPC11, ANAPC13, ANAPC15, ANAPC16, ANAPC2, ANAPC4, ANAPC5, ANAPC7, ANKRD9, ANKZF1, APC, APC2, APPBP2, ARIH2, ARMC8, ARRB1, ARRB2, ASB1, ASB11, ASB2, ASB9, ASCC2, ASCC3, ATE1, ATF6, ATXN3, ATXN3L, AUP1, AURKA, AXIN1, AXIN2, BAG6, BFAR, BIRC2, BMAL1, BRINP1, BRSK2, BTRC, CALR, CALR3, CANX, CCDC47, CCIN, CCNF, CDC16, CDC20, CDC20B, CDC23, CDC26, CDC27, CDC34, CLGN, CLOCK, COP1, CRBN, CSNK1A1, CTNNB1, CUL1, CUL2, CUL3, CUL4A, CUL4B, CUL5, DCAF1, DCAF11, DCAF12, DCAF13, DDB1, DDI1, DDI2, DDIT3, DERL1, DERL2, DERL3, DMAC2, DNAJB12, DNAJB2, DNAJB9, DNAJC10, DTL, DTX4, ECPAS, ECRG4, EDEM1, EDEM2, EDEM3, ENC1, EPM2A, ERCC8, ERLEC1, ERLIN1, ERLIN2, FAF1, FAF2, FAM8A1, FBXL13, FBXL14, FBXL15, FBXL16, FBXL17, FBXL18, FBXL19, FBXL2, FBXL20, FBXL22, FBXL3, FBXL4, FBXL5, FBXL6, FBXL7, FBXO11, FBXO17, FBXO2, FBXO22, FBXO27, FBXO3, FBXO31, FBXO38, FBXO39, FBXO4, FBXO44, FBXO45, FBXO48, FBXO6, FBXO7, FBXO9, FBXW11, FBXW4, FBXW5, FBXW7, FEM1A, FEM1B, FEM1C, FOXRED2, FZR1, GAN, GBA1, GET4, GID4, GID8, GSK3A, GSK3B, HECTD3, HERC2, HERPUD1, HM13, HSP90B1, HSPA5, HUWE1, IFI27, IFT80, ITCH, IVNS1ABP, JKAMP, KAT5, KBTBD12, KBTBD2, KBTBD3, KBTBD6, KBTBD7, KBTBD8, KCMF1, KCTD10, KCTD13, KCTD17, KCTD2, KCTD5, KEAP1, KIF14, KLHDC1, KLHDC10, KLHDC2, KLHDC3, KLHL1, KLHL10, KLHL11, KLHL12, KLHL15, KLHL17, KLHL18, KLHL2, KLHL20, KLHL21, KLHL22, KLHL23, KLHL24, KLHL28, KLHL29, KLHL3, KLHL30, KLHL35, KLHL38, KLHL4, KLHL40, KLHL41, KLHL42, KLHL5, KLHL6, KLHL7, KLHL8, LRRC75A, LTN1, MAEA, MAN1A1, MAN1A2, MAN1B1, MAN1C1, MARCHF6, MDM2, MIDN, MTA1, MTM1, NAGLU, NCCRP1, NEDD4L, NEMF, NFE2L2, NHLRC1, NHLRC3, NPLOC4, NR1D1, NSFL1C, OS9, PBK, PCBP2, PCNP, PELI1, PEX10, PEX12, PJA2, PLAA, PMAIP1, PML, PPP2CB, PPP2R5C, PRAME, PRAMEF1, PRAMEF10, PRAMEF11, PRAMEF12, PRAMEF13, PRAMEF14, PRAMEF15, PRAMEF17, PRAMEF18, PRAMEF19, PRAMEF2, PRAMEF20, PRAMEF22, PRAMEF25, PRAMEF26, PRAMEF27, PRAMEF33, PRAMEF4, PRAMEF5, PRAMEF6, PRAMEF7, PRAMEF8, PRAMEF9, PRKN, PRPF19, PSMA1, PSMA2, PSMA3, PSMA4, PSMA5, PSMA6, PSMA7, PSMA8, PSMB1, PSMB10, PSMB11, PSMB2, PSMB3, PSMB4, PSMB5, PSMB6, PSMB7, PSMB8, PSMB9, PSMC1, PSMC2, PSMC3, PSMC4, PSMC5, PSMC6, PSMD1, PSMD11, PSMD12, PSMD13, PSMD14, PSMD2, PSMD3, PSMD4, PSMD6, PSMD7, PSMD8, PSME4, PSMF1, RAD23A, RAD23B, RBCK1, RBX1, RCN3, RFFL, RHBDD1, RHBDD2, RHOBTB3, RMND5A, RMND5B, RNF10, RNF103, RNF121, RNF122, RNF126, RNF139, RNF145, RNF170, RNF175, RNF185, RNF186, RNF187, RNF216, RNF34, RNF4, RNF41, RNF5, RNF7, SDF2L1, SEC61B, SEL1L, SEL1L2, SELENOS, SEM1, SGTA, SH3BGRL, SHARPIN, SIAH1, SIAH2, SIAH3, SIRT1, SIRT2, SKP1, SKP2, SMURF1, SMURF2, SOCS2, SOCS6, SOCS7, SPOP, SPOPL, SPSB1, SPSB2, SPSB3, SPSB4, STT3B, STUB1, SYVN1, TBL1X, TBL1XR1, TBX21, TMEM129, TMEM67, TMUB1, TMUB2, TNFAIP1, TOPORS, TOR1A, TRAF4, TRIM13, TRIM2, TRIM21, TRIM25, TRIM26, TRIM28, TRIM3, TRIM38, TRIM45, TRIM71, TRIM72, TRIM9, TRIP12, TRIP4, TRPC4AP, UBE2A, UBE2B, UBE2C, UBE2D1, UBE2D3, UBE2G1, UBE2G2, UBE2H, UBE2J1, UBE2J2, UBE2N, UBE2S, UBE2U, UBE2W, UBE3A, UBE3D, UBE4A, UBE4B, UBQLN1, UBQLN2, UBR1, UBR2, UBR3, UBR4, UBR5, UBR7, UBXN1, UBXN10, UBXN11, UBXN2A, UBXN2B, UBXN4, UBXN6, UBXN7, UBXN8, UCHL1, UFD1, UMOD, USP14, USP19, USP44, VCP, VHL, WDR26, WFS1, WWP1, WWP2, WWTR1, XBP1, YOD1, ZFAND2A, ZFAND2B, ZNF598, ZNRF1, ZNRF2, ZNRF4, ZSWIM8
